Paper: PMC4214286
Gene lists read by software from the paper's tables and supplementary files (Rummagene). Names were converted to human gene symbols, whatever the organism studied; row order is not kept.

Column: 13-1215.final.nxml--Primer
Caption: primers. These primers were used to identify the putative recombination event upstream of pbp2x (**Table**)  Primers used to map the putative recombination event upstream of the pbp2x gene of Streptococcus pneumoniae, Spain, 2004–2012*F1R1F2R2F3R3F4R4F5R5F6R6F7R7
Genes (8): ATP5PF, CD1A, CD1C, CD1D, F2, F3, F5, F7
